Paper: PMC8575044
Gene lists read by software from the paper's tables and supplementary files (Rummagene). Names were converted to human gene symbols, whatever the organism studied; row order is not kept.

Column: jjab078_suppl_supplementary_table_s5.docx-0-Surfacemarker
Caption: FCS, [FACS buffer] and labelled for flow cytometry as listed in Tables S4 and **S5**  Click here for additional data file
Genes (14): CCR6 CD8A CD69 MRC1 CCR7 SELL CXCR3 CD4 FCGR1A CCR4 CD14 CCR10 ITGAE CD163
